Gene lists read by software from the paper's tables and supplementary files (Rummagene). Names were converted to human gene symbols, whatever the organism studied; row order is not kept.

Genes (23): COL3A1, ECT2, NMNAT1, ABCE1, CORO6, OGG1, IL2RB, PTPRM, PRG4, DENND5A, ADAM22, NCOA6, MAPK4, KCNA2, HLA-DQA1, STRBP, UTP4, PHKA2, CCR4, BRAT1, SPAST, ARRB1, GOLGA4
Column: 41598_2021_83660_MOESM1_ESM.docx-0-Gene_symbol
Caption: found the optimal number of predictor genes to be 23 (Fig. 1a; Supplemental Table **S1**)  Supplementary information

Paper: PMC7907358
